Gene lists read by software from the paper's tables and supplementary files (Rummagene). Names were converted to human gene symbols, whatever the organism studied; row order is not kept.

Genes (874): AADAT, AARS1, AARSD1, ABCF2, ABHD10, ACADM, ACADSB, ACADVL, ACAT1, ACIN1, ACLY, ACO2, ACOT7, ACOT8, ACOT9, ACTB, ACTBL2, ACTN1, ACTN4, ACTR2, ACTR3, ADIRF, ADK, ADSL, ADSS2, AGR2, AHCY, AHNAK, AHSA1, AHSG, AIFM1, AIMP2, AK1, AK2, AKAP12, AKAP8, ALB, ALCAM, ALDH18A1, ALDH1A3, ALDH1B1, ALDH4A1, ALDH7A1, ALDH9A1, ALDOA, ALDOC, ALYREF, ANP32B, ANXA1, ANXA10, ANXA11, ANXA2, ANXA3, ANXA4, ANXA5, ANXA6, ANXA7, AP1B1, AP1S1, AP2A2, AP2B1, AP3D1, APEX1, API5, APLP2, APOL1, APP, APRT, ARF1, ARF4, ARF5, ARF6, ARHGDIA, ARL1, ARPC2, ARPC3, ARPC5, ATIC, ATP1A1, ATP2A2, ATP5F1A, ATP5F1B, ATP5F1C, ATP5F1D, ATP5MC1, ATP5ME, ATP5MG, ATP5PF, ATP5PO, ATP6V1A, ATP9A, BANF1, BCS1L, BLVRA, BOP1, BROX, BSG, BTF3, BZW1, BZW2, C1QBP, C8orf33, CAB39, CALCRL, CALR, CAMK2A, CAND1, CANX, CAP1, CAPG, CAPN2, CAPNS1, CAPRIN1, CAPZB, CARS1, CARS2, CAT, CBX1, CCDC124, CCDC175, CCDC47, CCT2, CCT3, CCT4, CCT5, CCT6A, CCT7, CCT8, CD55, CD59, CD81, CDC37, CDC42, CDC6, CDK1, CFL1, CFL2, CHMP4B, CHMP5, CKAP4, CLIC1, CLIC4, CLPP, CLTA, CLTB, CLTC, CMPK1, CNDP2, COL6A1, COMT, COPA, COPB1, COPB2, COPE, COPG1, COPS2, COPS4, COPS6, COPS7B, COPS8, COPZ1, COTL1, COX5A, CPNE1, CPNE3, CPOX, CPSF6, CRK, CRKL, CS, CSE1L, CSNK1E, CSPG5, CSTB, CTNNBL1, CYB5B, CYCS, DBN1, DCAF12, DCPS, DCTN2, DCTPP1, DCXR, DDB1, DDX1, DDX17, DDX21, DDX39A, DDX3X, DDX5, DDX6, DECR1, DENR, DFFA, DHPS, DHX15, DHX9, DIABLO, DIAPH1, DLAT, DLD, DNAJC9, DNM1L, DPY30, DSTN, DYNC1H1, DYNC1I2, ECH1, ECHS1, ECPAS, EEA1, EEF1A1, EEF1A2, EEF1B2, EEF1D, EEF1E1, EEF1G, EEF2, EFTUD2, EIF1AY, EIF2A, EIF2B3, EIF2S1, EIF2S3, EIF3A, EIF3B, EIF3E, EIF3F, EIF3K, EIF3M, EIF4A1, EIF4A2, EIF4A3, EIF4B, EIF4G1, EIF4G2, EIF4H, EIF5, EIF5A, EIF6, ENO1, ENOPH1, EPRS1, EPS15L1, ERH, ERO1A, ERP29, ERP44, ESYT1, ETFA, ETFB, EXOC1, EXOC7, EZR, FABP5, FAF2, FAM162A, FARSA, FARSB, FASN, FAU, FDPS, FH, FIS1, FKBP1A, FKBP3, FKBP4, FLNA, FLNB, FRMPD1, FSCN1, FUS, FXR1, FYN, G3BP1, G6PD, GANAB, GAPDH, GART, GATD3, GBE1, GCN1, GCSH, GDI2, GFPT1, GLO1, GLS, GLUL, GMPS, GNAS, GNG12, GOLGB1, GOT2, GPD1L, GPI, GRIK3, GRPEL1, GSR, GSTM3, GSTP1, GTF2F2, GTPBP3, H1-2, H2AJ, H2BC13, H4C1, HACL1, HADH, HADHA, HADHB, HARS1, HDGF, HIBADH, HIBCH, HINT2, HK1, HMOX2, HNRNPA1, HNRNPA2B1, HNRNPAB, HNRNPD, HNRNPF, HNRNPK, HNRNPL, HNRNPM, HNRNPR, HNRNPU, HPCAL1, HPRT1, HSD17B10, HSDL2, HSP90AA1, HSP90AB1, HSP90B1, HSPA4, HSPA5, HSPA8, HSPA9, HSPD1, HSPE1, HSPE1-MOB4, HSPH1, HTRA2, HUWE1, HYOU1, HYPK, IARS1, IARS2, IDH1, IDH3A, IKBIP, IL18, ILF2, ILF3, IMPDH2, INF2, IPO5, IPO7, IPO9, IQGAP1, ISOC1, ISOC2, ITGA2, ITGB1, KARS1, KCNH3, KHDRBS1, KHSRP, KIF22, KIF5B, KPNA1, KPNA3, KPNA4, KPNA6, KPNB1, KRT18, KRT19, KRT75, KRT8, KTN1, LACTB2, LAMB1, LAMP1, LAMP2, LAMTOR2, LARP1, LARS1, LASP1, LDHA, LDHB, LETM1, LGALS1, LMAN1, LONP1, LRPPRC, LRRC59, LRRFIP1, LSM4, LSM5, LTA4H, LZIC, MAP1S, MAP4, MAPRE1, MARCKS, MCTS1, MDH1, MDH2, ME1, METAP2, MGST1, MIF, MIMS1, MOGS, MRPL10, MRPL12, MRPL28, MRPL44, MRPL9, MRPS17, MRPS27, MRPS31, MSH2, MSN, MT-CO2, MTAP, MTHFD1, MVP, MXRA7, MYDGF, MYH9, MYL6, MYO15A, MYOF, NAA15, NAA16, NAA25, NAA38, NACA, NAMPT, NANS, NAP1L1, NAP1L4, NAPB, NARS1, NASP, NCEH1, NDRG1, NDUFAB1, NENF, NES, NFS1, NIBAN2, NMT2, NOL3, NOL6, NOLC1, NONO, NOP58, NPEPPS, NPM1, NQO1, NSFL1C, NSUN2, NT5C, NUCB1, NUCLEOLIN, NUDT21, NUDT5, NUP155, NUP160, NUP188, NUP205, NUP62, OAT, OGDH, OLA1, OPA1, OSGEP, OTUB1, OXCT1, P4HA1, P4HB, PA2G4, PABPC1, PAFAH1B2, PAICS, PARK7, PARVA, PCBD1, PCBP1, PCBP2, PCCA, PDAP1, PDCD5, PDCD6IP, PDCL3, PDHB, PDHX, PDIA3, PDIA4, PDIA6, PDLIM1, PDLIM5, PDRG1, PDXK, PEBP1, PEX14, PFAS, PFDN2, PFDN4, PFDN5, PFKP, PFN1, PGAM1, PGD, PGK1, PGLS, PGM1, PGM5, PGP, PGRMC1, PHB1, PHGDH, PKM, PLCB3, PLCH1, PLEC, PLIN3, PLS1, PLS3, PMPCA, PMPCB, PNISR, PNP, PNPT1, POFUT1, POR, PPA1, PPA2, PPIA, PPIB, PPIF, PPIH, PPP1CA, PPP1R13L, PPP1R14B, PPP1R16A, PPP1R7, PPP2R1A, PPP2R5A, PPP2R5E, PRDX1, PRDX2, PRDX3, PRDX4, PRDX5, PRDX6, PRKAG1, PRKAR1A, PRKCQ, PRKCSH, PRKDC, PRMT1, PRMT5, PRPF18, PRPF40A, PRPF8, PRPS1, PRPSAP2, PRRC1, PRRC2C, PSAP, PSMA1, PSMA2, PSMA3, PSMA4, PSMA5, PSMA6, PSMA7, PSMB1, PSMB2, PSMB3, PSMB4, PSMB5, PSMB6, PSMB7, PSMC1, PSMC2, PSMC3, PSMC4, PSMC6, PSMD1, PSMD11, PSMD12, PSMD14, PSMD2, PSMD5, PSMD6, PSME1, PSME2, PSME3, PTBP1, PTGES3, PTMS, PTPA, PUF60, PUS1, PXN, PYGB, PYGL, QRICH1, RAB10, RAB1A, RAB21, RAB35, RAB3IP, RAB6B, RAB7A, RACK1, RAD23A, RAD23B, RANBP1, RANGAP1, RAP1B, RAP2B, RCN2, RCN3, RDX, REEP6, REXO2, RHOA, RHOC, RIC8A, RIDA, RNH1, ROCK1, RPL10, RPL10A, RPL11, RPL12, RPL13, RPL14, RPL15, RPL17, RPL18, RPL22, RPL23, RPL23A, RPL24, RPL26L1, RPL27, RPL27A, RPL28, RPL3, RPL30, RPL31, RPL34, RPL35A, RPL36, RPL4, RPL5, RPL6, RPL7A, RPL8, RPL9, RPLP0, RPLP1, RPLP2, RPN1, RPN2, RPRD1B, RPS10, RPS11, RPS12, RPS13, RPS14, RPS15, RPS15A, RPS16, RPS19, RPS2, RPS20, RPS21, RPS24, RPS25, RPS26, RPS27, RPS28, RPS3, RPS3A, RPS4X, RPS5, RPS6, RPS7, RPS8, RPS9, RRAS, RRM1, RTN4, RUVBL1, RUVBL2, S100A10, S100A11, S100A13, S100A16, S100A6, S100P, SAE1, SAR1A, SCCPDH, SCP2, SCRIB, SCRN1, SDHA, SDHB, SEC23A, SEC24C, SEC31A, SERBP1, SERPINB5, SET, SF1, SF3A1, SF3A3, SF3B1, SFN, SFXN1, SGTA, SH3BGRL, SH3BGRL3, SH3GL1, SHMT2, SKIC8, SKP1, SLC16A3, SLC1A5, SLC25A3, SLC25A5, SLC25A6, SLC3A2, SLC4A7, SLITRK5, SMS, SND1, SNRNP200, SNRPA, SNRPA1, SNRPD1, SNRPD2, SNRPD3, SNRPE, SNRPF, SNRPG, SNU13, SOD1, SOD2, SPAG9, SPTAN1, SPTBN1, SRI, SRM, SRP14, SRP54, SRP68, SRP9, SRPRA, SRSF1, SRSF2, SRXN1, SSB, SSBP1, SSR1, SSRP1, ST13, STC2, STIP1, STMN1, STOML2, STON2, SUB1, SUCLG2, SUPT16H, SURF4, SYNCRIP, TAGLN2, TALDO1, TARS1, TBC1D10B, TCP1, TEAD4, TF, TFRC, TIAM1, TIMM44, TKFC, TKT, TLN1, TLR9, TMED10, TMED2, TMOD3, TNPO3, TOMM70, TOR1AIP1, TPD52, TPD52L2, TPI1, TPM3, TPM4, TPR, TPT1, TRAP1, TRIM28, TRMT1, TSNAX, TTLL3, TTN, TUBA1B, TUBA4A, TUBB, TUBB4A, TUBB4B, TUFM, TWF1, TXN, TXNDC12, TXNDC17, TXNRD1, U2AF2, UAP1L1, UBA1, UBA2, UBAP2L, UBC, UBE2L3, UBE2M, UBE2N, UBR4, UCHL1, UGDH, UGP2, USP7, VAPA, VARS1, VAT1, VBP1, VCL, VCP, VCPIP1, VDAC2, VIM, VPS35, VTA1, WARS1, WASHC5, WDR12, XPO1, XPOT, XRCC5, XRCC6, XRN2, YARS1, YBX1, YWHAB, YWHAE, YWHAG, YWHAH, YWHAQ, YWHAZ, ZFR2, ZMPSTE24, ZYX, ZZEF1
Column: pone.0179587.s001.xlsx-Hoja1-Gene_Symbol
Caption: further validation and identification of novel proteins. Comparative quantitative proteomics identified over 926 proteins (**S1 Table**)  All proteins identified by TMT in curcumin and DMSO treated PC3 cells.(XLSX)  Click here for additional data file

Paper: PMC5476315
